Paper: PMC11415373
Source: Rummagene, which extracts columns of genes from supplementary tables. Genes are given as human symbols even where the study used another organism, and not in the table's order.

Column: 41467_2024_51150_MOESM4_ESM.xlsx-24_SNPs-Unnamed_3
Genes (39): ABCC11, ABO, ACKR1, ALDOB, BCAM, CD36, CD44, CD79B, EDAR, FTO, GALT, GYPB, HERC2, IRF4, KEL, LCT, MC1R, MCM6, MYBPC3, OCA2, PFKP, RIC3, SLC14A1, SLC24A5, SLC45A2, SLC4A1, SMOC2, SOCS1, TAS2R38, TAS2R46, TCHH, TCHHL1, THADA, TNNT2, TPCN2, TUB, TYR, TYRP1, WNT10A
